Source: Rummagene, which extracts columns of genes from supplementary tables. Genes are given as human symbols even where the study used another organism, and not in the table's order.

Genes (518): ACTB AEBP2 AFF3 AFF4 AHR AICDA AR ARID1A ARID3A ASCL1 ASCL2 ASH1L ASH2L ATF2 ATF3 ATF4 ATF7 ATF7IP ATOH1 ATRX AURKB AUTS2 BACH2 BARX1 BATF BATF3 BAZ1A BAZ1B BCL11A BCL3 BCL6 BHLHE40 BMAL1 BMI1 BRCA1 BRD2 BRD3 BRD4 BRWD1 CAPG CBFB CBX2 CBX3 CBX5 CBX7 CBX8 CDK7 CDK8 CDK9 CDX2 CEBPA CEBPB CEBPG CHD1 CHD2 CHD4 CHD7 CHD8 CHRM2 CLEC4F CLK1 CLOCK CREB1 CREBBP CRX CRY1 CRY2 CSTF3 CTCF CTCFL CTNNB1 CTR9 CUX2 CXXC1 DAXX DDIT3 DDX5 DICER1 DMC1 DMRT1 DMRTB1 DNMT3A DNMT3B DNMT3L DPPA2 DPY30 DZIP3 E2F1 E2F3 E2F4 E4F1 EBF1 EED EGR1 EGR2 EHF EHMT2 ELF1 ELF5 ELK1 ELK3 ELK4 ELL ELL2 ELL3 EOMES EP400 EPOP ERCC3 ERF ERG ESR1 ESRRA ESRRB ETS1 ETS2 ETV2 ETV6 EZH1 EZH2 FEZF2 FGFR1 FLI1 FOS FOSB FOSL2 FOXA1 FOXA2 FOXD3 FOXK1 FOXL2 FOXO1 FOXO3 FOXP3 GABPA GATA1 GATA2 GATA3 GATA4 GATA6 GFI1 GFI1B GLI1 GLI3 GPS2 GRHL2 GRHL3 GRIP1 GSK3B GTF2A1 GTF2B GTF2E2 GTF2F1 H1-0 H1-3 H2AX H2AZ1 H3-3B HAND1 HCFC1 HDAC1 HDAC2 HDAC3 HELLS HEXIM1 HEY1 HEY2 HIF1A HIRA HMGA2 HNF1B HNF4A HNRNPL HOPX HOXA9 HOXB4 HOXC9 HRAS HSF1 HSF2 IKZF1 IKZF2 IKZF3 ING1 INO80 INSM1 IRF1 IRF3 IRF4 IRF7 IRF8 ISL1 JARID2 JMJD6 JUN JUNB JUND KANSL3 KAT2B KAT5 KAT8 KDM1A KDM2A KDM2B KDM3A KDM4A KDM4B KDM4C KDM4D KDM5A KDM5B KDM5C KDM6A KDM6B KLF1 KLF15 KLF3 KLF4 KLF5 KMT2A KMT2B KMT2C LBR LDB1 LHX2 LHX3 LMO2 LUZP1 LYL1 MAF MAFA MAFF MAFK MAPK8 MAX MAZ MBD1 MBD2 MBD3 MBD4 MCRS1 MECP2 MED1 MED12 MED23 MEF2A MEF2C MEF2D MEIS1 MEN1 MITF MLLT3 MRTFA MRTFB MSL1 MSL2 MSX1 MTA2 MTF2 MTOR MXI1 MYB MYBL1 MYC MYCN MYF5 MYO1C MYOD1 MYOG MZF1 NANOG NBN NCAPD3 NCOA1 NCOA2 NCOA3 NCOR1 NCOR2 NELFA NELFB NELFE NEUROD1 NEUROD2 NFATC1 NFATC2 NFE2 NFE2L2 NFIB NFIC NFIL3 NFYA NFYB NFYC NIPBL NKX2-1 NKX2-5 NKX3-1 NKX3-2 NKX6-1 NLRC5 NLRP3 NOTCH1 NPAS2 NPAS4 NR0B1 NR0B2 NR1D1 NR1D2 NR1H2 NR2F2 NR3C1 NR4A1 NR5A2 NR6A1 NRF1 NSL1 NUCKS1 OGT OLIG2 ONECUT1 OTX2 OVOL2 PARP1 PARP14 PAX3 PAX5 PAX6 PAX7 PAXIP1 PBX1 PDX1 PER1 PER2 PHC1 PHF19 PHF20 PHOX2A PITX1 PKNOX1 POLR2B POLR3A POLR3D POLR3G POLR3GL POU2F1 POU3F1 POU3F2 POU3F3 POU5F1 PPARA PPARG PPARGC1A PRDM1 PRDM14 PRDM16 PRDM4 PRDM5 PRDM9 PSMB1 PTF1A PWP1 RAD21 RAD23B RAD51 RAG1 RAG2 RAP1A RARA RARG RB1 RBBP5 RBFOX2 RBPJ RBPJL RCOR1 REL RELA RELB REPIN1 REST RFX1 RFX2 RFX3 RFX5 RFX6 RNF2 RORA RORC RUNX1 RUNX2 RUNX3 RUVBL1 RXRA RXRG RYBP SATB1 SATB2 SCML2 SETDB1 SFMBT1 SIN3A SIN3B SIRT1 SIRT6 SIX2 SIX4 SLC5A5 SMAD1 SMAD2 SMAD3 SMAD4 SMARCA4 SMARCA5 SMARCC2 SMC1A SMC3 SMC5 SMCHD1 SOX10 SOX11 SOX17 SOX2 SOX3 SOX4 SOX6 SOX9 SP1 SPI1 SPIB SPNS1 SRC SREBF1 SRF SRSF1 SRSF2 SS18 STAG1 STAG2 STAT1 STAT2 STAT3 STAT4 STAT5A STAT5B STAT6 SUMO1 SUMO2 SUPT5H SUPT6H SUV39H1 SUV39H2 SUZ12 TAF1 TAF3 TAF7L TAF9B TAL1 TBP TBX19 TBX20 TBX21 TBX3 TBX5 TBXT TCF12 TCF4 TCF7 TCF7L1 TDG TEAD2 TEAD4 TEC TET1 TET2 TET3 TFAP2A TFAP2C TFCP2 TFE3 TGIF1 TGIF2 THAP11 THRA THRB TMPRSS4 TNFSF11 TNNI2 TOP2A TOP2B TP53 TRIM28 TRIM33 TRIM63 TWIST1 UBTF USF1 USF2 USP16 UTF1 VDR WDR5 WT1 YAP1 YY1 ZBTB17 ZC3H11A ZFP42 ZFP57 ZFPM1 ZFX ZIC2 ZIC3 ZKSCAN1 ZMIZ1 ZNF143 ZNF322 ZNF335 ZNF384
Column: 41467_2021_27232_MOESM8_ESM.xlsx-Fig_3d-Landscape_In_silico_deletion_analysis_LISA_of_Top_100_upregulated_genes_of_preBCRd_subset

Paper: PMC8617197
